Paper: PMC11607895 (part 1 of 3)
Source: Rummagene, which extracts columns of genes from supplementary tables. Genes are given as human symbols even where the study used another organism, and not in the table's order.

Column: 12863_2024_1284_MOESM4_ESM.xlsx-746_DEGs-BASP1
Genes (724): A4GALT, AADAT, AASDH, AASS, ABCA1, ABCB4, ABCC2, ABTB3, ACACB, ACE2, ACP3, ACP5, ACSBG2, ACSL5, ACTN3, ADAM28, ADAMDEC1, ADAMTS12, ADARB1, ADGRF4, ADGRG3, ADGRL1, ADH4, AFAP1L1, AFAP1L2, AFF3, AGR2, AHR, AHRR, AIF1L, AKNAD1, ALDH1A3, ALOX15B, ALPL, AMIGO2, ANK1, ANKRD55, ANKS6, ANLN, APBB1, APOL5, APP, AQP2, ARHGEF10L, ARHGEF6, ARL4C, ARMC12, ARMC3, ARMH4, ARRDC3, ARRDC4, ARSL, ASIC1, ASPNAT, ATG10, ATOSA, ATP10B, ATP2B4, ATRNL1, AUNIP, AVIL, AVPR2, AXIN2, B3GALT5, BAMBI, BATF2, BLNK, BMF, BMP2, BNC1, BPGM, BPI, BPIFB6, BRSK1, C11orf16, C17orf58, C1QL3, C1R, C5orf58, CA12, CA2, CA4, CABCOCO1, CACNA2D3, CACNG1, CACNG4, CADPS2, CALHM1, CAMK1D, CAMK2B, CAND2, CAPN13, CAPN14, CAPS, CARHSP1, CARMIL2, CASP12, CCDC160, CCDC192, CCDC88A, CCL2, CCL20, CCN2, CD302, CD40, CD70, CD86, CDH17, CDKL1, CELF4, CEND1, CENPU, CERS3, CES2, CFAP61, CFAP69, CFTR, CGREF1, CIART, CIDEB, CITED4, CKB, CKMT1A, CLDN16, CLEC2L, CLEC7A, CLIC2, CLMN, CLXN, CMPK2, CNGA1, CNIH2, CNN2, COG5, COL12A1, COL16A1, COL18A1, COL3A1, COL5A3, COPZ2, CPAMD8, CRACDL, CRLF1, CRY2, CRYBA4, CSF1, CTNND2, CTSD, CTSE, CTSK, CTSW, CXCL10, CXCR4, CYBRD1, CYP21A2, CYP24A1, CYP26A1, CYP27C1, DACT3, DAPK2, DDIT4, DEPTOR, DGAT2, DHDH, DHRS9, DHX58, DISC1, DLG2, DLL4, DNAAF4, DNAH2, DNAI4, DNAJB5, DOCK3, DOCK8, DRC7, DSEL, DTX4, DUSP2, DUSP26, DZIP1, E2F2, E2F8, EBF4, EDIL3, EEPD1, EFHC1, EGF, EGFLAM, EHD3, EIF4E3, ELAPOR2, ELFN1, EML1, EMP1, EMX2, ENO2, ENO4, ENOSF1, ENPEP, EPHA6, EPHX1, EPHX2, EPS8L3, ESPN, ETV7, EVA1C, EVC, EVX1, EXOC3L1, EXOC3L4, FABP1, FABP3, FADS6, FAM114A1, FAM117B, FAM131C, FAM167A, FAM171A2, FAM222A, FAM78B, FAR2, FBLIM1, FBXO16, FGF1, FGFBP1, FMO4, FN1, FOSB, FOXN3, FRY, FSCN1, FSCN2, FST, FSTL4, G0S2, GABBR2, GABRA3, GABRG1, GABRP, GAL3ST4, GALNT10, GALNT12, GALNT16, GALNT6, GARIN5A, GAS6, GATA6, GBP1, GDF1, GDPD2, GDPD5, GEM, GFRA1, GGT1, GHR, GIP, GJB2, GJC1, GLDC, GLT1D1, GLUL, GPA33, GPC3, GPR157, GPR4, GPRC5B, GPX2, GPX3, GRHL3, GRID2IP, GRIP2, GRK4, GRK5, GRM8, GSC2, GUCY1B1, HCAR2, HCN4, HECW1, HENMT1, HERC5, HEYL, HMCN1, HNF4A, HOMER3, HOXB5, HOXD10, HOXD3, HOXD4, HOXD9, HPCAL4, HPSE, HRCT1, HRH1, HS6ST2, HSPB8, HTR1D, HTR7, ID4, IDO1, IDO2, IFI35, IFIT1, IFIT3, IGFBP4, IGSF22, IGSF23, IHH, IL10RA, IL1A, IL1R1, IL7R, INHBB, INKA2, IRF5, ISG15, ITGA5, ITGA7, ITPR1, IVNS1ABP, JAG1, JAM3, JPH1, KAT2B, KCNG1, KCNG3, KCNJ15, KCNJ16, KCNJ2, KCNK6, KCTD21, KDM5B, KHDRBS3, KIAA0513, KIAA1755, KIF17, KIF1A, KIF27, KLF15, KLF2, KLHL24, KLHL26, KLHL40, KLHL6, KRT25, KRT27, KY, LAMA3, LAMB3, LARP6, LBH, LBP, LCK, LGR6, LHX1, LIMCH1, LMO7, LONRF2, LRAT, LRP12, LRRC14B, LURAP1, LY6G6F, LYPD6, MAF, MAN1C1, MAP3K21, MAPK4, MAPK8IP2, MAPRE2, MAT1A, MBNL3, MCF2L, MDH1B, MED12L, MEGF6, MEIOB, MEOX1, MERTK, MEST, METTL24, MFAP3L, MGAM2, MGST1, MICALL2, MLPH, MMP13, MMP14, MOCOS, MPP2, MPP7, MSC, MSRB2, MSX2, MT1E, MT2A, MTSS1, MX1, MXD4, MYH16, MYLK, MYO3A, MYO7A, NAALAD2, NBR1, NCKAP5, NDRG2, NEBL, NECAB3, NECTIN4, NEDD9, NEIL3, NEK11, NEURL1B, NEURL3, NEUROG2, NFATC2, NFIX, NLRC5, NMB, NOG, NOL4L, NOTCH3, NOVA1, NPAS2, NPC1L1, NPR3, NPTX2, NR2F1, NREP, NRP1, NRTN, NRXN2, NUB1, NXPH2, OASL, OLFM3, OLFML2A, OLFML2B, ORAI2, OSCP1, P2RX2, P2RX6, PACSIN1, PAK6, PALD1, PALLD, PALM3, PALS1, PALS2, PAQR7, PARP15, PARVB, PAX6, PC, PCDHB16, PCOLCE, PCSK6, PDE1A, PDE4B, PDE7A, PDE7B, PDGFD, PDIA5, PDLIM3, PECR, PEG10, PGLYRP1, PHETA2, PHKA2, PIF1, PIK3R5, PIMREG, PINLYP, PIP5KL1, PIR, PITX1, PIWIL4, PLA2G2C, PLAAT4, PLAU, PLCXD3, PLEK, PLEKHG1, PLEKHS1, PLXNA4, PLXNC1, PMAIP1, PMEPA1, PMP22, PON3, POU2AF1, POU2F3, POU3F2, PPDPFL, PPM1E, PPM1K, PPP1R14C, PPP1R16B, PPP1R3C, PPP2R2A, PPP4R4, PRDM1, PROM1, PRRT4, PRRX2, PRSS12, PSMB8, PSMB9, PSTPIP1, PTGER4, PTGR1, PTH1R, PTHLH, PTPRE, PTPRU, PYGO1, QPCT, RAB27B, RAB37, RAD21L1, RALGAPA2, RANBP3L, RAP1GAP2, RARRES2, RASA3, RASGRF2, RASGRP1, RASGRP2, RASSF10, RASSF2, RBMX, RBP4, RCN1, RDH16, REPS2, RERG, RET, RFLNB, RGMA, RGS2, RHOJ, RHOU, RIBC2, RIMBP2, RIPOR3, RIPPLY1, RIPPLY3, RLBP1, RNF128, RNF183, RNF212B, RNF213, ROBO3, RSAD2, RTKN, RUFY4, SAMTOR, SBSN, SBSPON, SCGN, SCN2B, SCTR, SCUBE3, SEC16B, SELENOM, SELENOP, SEMA7A, SERPINB10, SERPINB9, SERPINE1, SFTA2, SGCE, SGK2, SH2D4A, SH3TC2, SHC4, SLC12A2, SLC13A2, SLC15A2, SLC16A14, SLC16A3, SLC16A6, SLC1A4, SLC22A11, SLC22A12, SLC22A13, SLC22A17, SLC22A2, SLC22A3, SLC24A2, SLC26A4, SLC2A12, SLC2A3, SLC30A1, SLC37A1, SLC38A11, SLC38A2, SLC38A5, SLC40A1, SLC43A3, SLC44A2, SLC4A11, SLC60A1, SLC6A12, SLC7A8, SLC9A9, SLCO2B1, SLIT1, SLIT2, SLIT3, SLITRK4, SNCG, SORCS2, SP5, SPINK6, SPTBN2, SRCIN1, SRMS, SSC5D, SSTR1, SSX2IP, ST6GALNAC2, STARD10, STARD8, STAT4, STEAP1, STK17A, STK32C, STRA6, SULF1, SUSD2, SYCP2, SYN2, SYNPO, SYNPO2L, SYT12, SYT7, TAC3, TAGAP, TBKBP1, TBXAS1, TCF25, TCF7L1, TCP11L2, TENT5A, TET1, TFCP2L1, TGFBI, TIGIT, TIMP1, TMEM150A, TMEM163, TMEM171, TMEM184A, TMEM232, TMEM63C, TMEM86A, TMOD1, TMPRSS11F, TMPRSS13, TMPRSS6, TNFRSF14, TNFRSF1B, TNFSF13, TNIP3, TNNI2, TP53I3, TRIL, TRIM14, TRIM46, TRIM9, TRPA1, TRPM4, TSHZ2, TSPAN13, TSPAN15, TSPAN2, TSPAN32, TSPAN33, TSPAN5, TST, TTC39B, TTLL7, TTYH2, TXNIP, UBE2QL1, UBXN10, UCP2, UGT1A6, UGT8, UNC45B, UNC5B, USH1C, VAV1, VDR, VEPH1, VGLL1, VIT, VLDLR, VNN1, VWA2, VWDE, VWF, WIPF1, WNT4, WNT5A, WNT5B, YBX2, ZBTB7C, ZCCHC24, ZDHHC22, ZEB1, ZFHX4, ZNF135, ZNF185, ZNF285, ZNF296, ZNF404, ZNF461, ZNF599, ZNF791, ZNF8

Column: 12863_2024_1284_MOESM5_ESM.xlsx-Sheet_1-gene_symbol
Genes (641): AASDH, AASS, ABCA1, ABCA8, ABCB11, ABCB4, ABI3BP, ACE2, ACOT12, ACP3, ACSL1, ACTN1, ADAM11, ADAM28, ADAMTS12, ADAMTS2, ADCY3, ADD2, ADGRG3, ADRA1B, ADRB2, AFF3, AFP, AGBL3, AK7, AKAP12, ALDH1A3, ALDOB, ALOX15B, AMIGO2, ANGPTL4, ANKRD1, ANKRD55, ANKRD66, ANLN, ANO4, ANXA13, ANXA6, APBB1, APCDD1L, AQP2, ARHGEF39, ARMH4, ASPM, ASPNAT, ATAD2, ATAD5, ATG10, ATP10B, ATRNL1, AUNIP, B3GALT5, BAAT, BAIAP2L2, BAMBI, BASP1, BCAT1, BDH2, BEGAIN, BGN, BIRC5, BLM, BLNK, BRCA1, BRIP1, BRSK1, BUB1, BUB1B, C17orf58, C1QL3, C1R, CA1, CALHM1, CAPN13, CARD9, CC2D2A, CCDC150, CCDC80, CCDC88A, CCL2, CCL5, CCN1, CCNA2, CCNB2, CCNB3, CCNE2, CCNF, CD109, CD302, CD40, CD86, CDC20, CDC25C, CDC42EP5, CDC45, CDC6, CDCA2, CDCA3, CDCA8, CDK1, CDKN3, CDT1, CELF4, CENPA, CENPE, CENPF, CENPH, CENPI, CENPK, CENPL, CENPM, CENPN, CENPT, CENPU, CENPW, CEP55, CERS3, CES2, CFAP100, CHAF1A, CHD5, CHDH, CHEK1, CHGB, CHRNA3, CHST7, CHTF18, CIDEB, CIT, CKAP2L, CKMT1A, CLDN16, CLDN19, CLDN8, CLSPN, CNKSR2, CNN2, COL12A1, COL3A1, COL5A2, COPZ2, CP, CPNE7, CPNE8, CPVL, CRACR2B, CSF2, CST7, CTNND2, CXCL10, CYBRD1, CYP1A1, CYP1A2, CYP39A1, DACH1, DAPK1, DAPK2, DCDC2, DCK, DCLK2, DDIAS, DEPDC1, DEPDC1B, DGAT2, DHRS9, DHX58, DLGAP5, DNA2, DNAAF11, DNAAF4, DNAH1, DNAH5, DNM3, DPEP1, DSCAML1, DSCC1, DSG1, DSN1, DTL, E2F7, E2F8, EBF4, ECT2, EDIL3, EFNB2, EGR3, EIF4E3, ELAPOR2, ELFN1, EME1, ENO2, ENPEP, EPHX1, ERCC6L, ESCO2, ESPL1, ETV7, EXO1, EXOC3L1, F7, FABP1, FABP3, FADS2, FADS6, FAM114A1, FAM241A, FAM78B, FANCB, FANCC, FANCD2, FANCI, FANCM, FAR2, FBXO5, FGGY, FGL1, FMO4, FOSL1, FOXM1, FREM2, FSCN1, FST, FSTL1, FSTL4, FXYD6, GABRG1, GALNT12, GAS2L3, GAS6, GBP1, GCNT1, GEM, GHR, GINS1, GINS4, GJB2, GJC1, GLI1, GLT1D1, GM2A, GPA33, GPR18, GPR19, GPRC5B, GRHL3, GRID2IP, GRIN2C, GRIP2, GRK4, GRK5, GRM8, GSC2, GSDME, GTSE1, GUCY1B1, H1-2, H2AC6, H2AX, H2AZ1, HABP2, HAO2, HASPIN, HAVCR1, HCAR1, HECW1, HELLS, HMGB2, HMGCS1, HMGCS2, HMMR, HORMAD2, HOXB5, HOXB8, HOXD10, HOXD3, HOXD4, HOXD9, HPGD, HRH1, HTR1B, IDI1, IDO1, IFIT3, IGFBP4, IGSF22, IL13RA2, IL1B, IL1R1, IL22RA1, IQGAP3, ITPRID2, JAM3, JPH1, KANK4, KCNIP2, KCNJ14, KCNK6, KHDRBS3, KIF11, KIF14, KIF15, KIF17, KIF18B, KIF1A, KIF20A, KIF22, KIF23, KIF2C, KIF4A, KIFC1, KLF4, KLHL34, KNL1, KNTC1, KRT80, KSR2, LAPTM5, LARP6, LBH, LBP, LCTL, LDLR, LIPG, LIX1L, LMCD1, LMNB1, LMO1, LONRF2, LONRF3, LOX, LOXL1, LRP12, LRR1, LRRC8C, LSAMP, LSS, LURAP1, MAB21L3, MAD2L1, MAF, MAP3K15, MAP7D2, MAPK4, MAPRE2, MATN4, MCC, MCF2L, MCM2, MCM3, MCM4, MCM5, MCUB, ME3, MELK, MERTK, MGAM2, MGAT4C, MGAT5B, MGST1, MIS18A, MLPH, MMP13, MMP9, MPP2, MSS51, MSX2, MTFR2, MTHFD2, MTSS1, MTUS2, MXD3, MYB, MYBL1, MYBL2, MYO7B, NCAPG, NCAPG2, NCAPH, NDC80, NDNF, NECTIN4, NEK2, NEK6, NEMP1, NID2, NLRC5, NMB, NOG, NOS2, NOTUM, NOVA1, NPR3, NR1H4, NR2F1, NR3C2, NRAP, NRP1, NUF2, OIP5, OLFML3, ORC1, ORC6, OSGIN1, OSMR, P4HA3, PACRG, PACSIN1, PAICS, PAK6, PALM2AKAP2, PALS1, PALS2, PAMR1, PAQR7, PARP15, PARPBP, PBK, PCDHB6, PCLAF, PCNA, PCOLCE, PCSK6, PDE7B, PDGFRA, PEBP4, PECR, PGLYRP1, PHETA2, PHKA2, PID1, PIMREG, PINLYP, PKLR, PLA2G2C, PLA2G3, PLCE1, PLCL2, PLCXD3, PLEK, PLEKHG1, PLK1, PLK4, PMCH, POLE, POLQ, PPDPFL, PPP1R1A, PPP1R3C, PPRC1, PRC1, PRR11, PRRG4, PRRX2, PRSS23, PSMC3IP, PTPRZ1, PTTG1, PYGO1, RAB27B, RAD21L1, RAD51, RAD51AP1, RAD54B, RAD54L, RANBP3L, RAPGEFL1, RASGRP2, RASSF9, RBM44, RCN1, RECQL4, REPS2, REXO5, RFC3, RGS14, RGS2, RGS20, RHBDL3, RHOB, RHOJ, RIBC2, RINL, RIPOR2, RIPPLY3, RMI2, RNASEH2C, RNF128, RORA, RORC, RSAD2, RSKR, RSPH1, RTKN2, RUMY1, RUNDC3B, RUNX2, SACK1D, SACK1E, SACS, SAMD14, SAPCD2, SASS6, SBSN, SBSPON, SCNN1B, SCNN1G, SCTR, SCUBE3, SEC16B, SEC31B, SELENOP, SEMA3B, SERPINE1, SERPINF2, SGCE, SGK2, SGO1, SH3TC2, SHC4, SHCBP1, SHISA8, SHOX2, SIGLEC1, SKA3, SLC10A2, SLC12A5, SLC15A2, SLC16A14, SLC16A6, SLC22A13, SLC22A17, SLC23A1, SLC28A3, SLC2A12, SLC30A4, SLC38A11, SLC38A5, SLC39A12, SLC4A5, SLC5A1, SLC5A3, SLC6A13, SLC7A8, SLC9C2, SLIT2, SMC2, SNAI2, SOCS3, SP5, SPC24, SPC25, SPDL1, SPEG, SPINK5, SPMIP1, SPSB4, ST6GALNAC2, STARD8, STAT4, STEAP1, STK31, STMN1, STOX1, STRA6, STX11, STX1B, SUV39H1, SYNGR4, SYT13, TACC3, TCEA3, TCF25, TENM2, TENM4, TFPI2, TGFB2, TGIF2, TGM2, TIAM1, TIMP3, TK1, TMED6, TMEM116, TMEM184A, TMEM52B, TMEM74, TMPRSS12, TMPRSS13, TNFRSF14, TNIP3, TONSL, TOP2A, TPD52L1, TPRG1, TPX2, TRAIP, TRIL, TRIM46, TRIM9, TSHZ2, TSPAN1, TSPAN5, TSSK2, TTC39B, TTK, TTLL7, TUB, TUBA1B, TUBB, TUBB2B, TUBB4B, UBE2C, UBQLN1, UCMA, UCP2, UGT1A6, UHRF1, UNG, VEPH1, VIL1, VIM, VIT, VSIR, VWA3B, VWDE, WDR62, WDR64, WNT3, ZACN, ZBED2, ZC3H12D, ZCCHC12, ZFR2, ZMYND15, ZNF132, ZNF135, ZNF503, ZNF704, ZNF8, ZPLD1, ZWILCH

Column: 12863_2024_1284_MOESM8_ESM.xlsx-total_DEGs-Table_ST3_Shared_DEGs_of_subset_A_and_Subset_B
Genes (699): A3GALT2, A4GALT, AANAT, ABHD16B, ABHD17C, ACACB, ACAP3, ACMSD, ACOXL, ACRBP, ACSL1, ACTR3B, ADAM21, ADAMTS12, ADAMTS4, ADAMTS5, ADCY5, AGT, AJM1, ALDH1A3, ALDOC, ALOXE3, AMBRA1, ANK1, ANKRD22, ANKRD34A, ANKZF1, AOC3, APOL5, APOLD1, APOM, ARB2A, ARHGAP4, ARHGAP42, ARHGAP45, ARID4B, ARL14, ARL3, ARRDC3, ARRDC4, ASAP1, ASCL2, ASDURF, ASL, ATAD1, ATG10, ATP13A2, ATP6V1A, AVIL, AXIN2, B2M, BBS12, BCL2L14, BLVRA, BMX, BRF2, BRSK1, BTG1, C1QL3, C4BPA, C6orf15, CACHD1, CACNA1A, CACNA1G, CACNA1H, CACNB3, CACYBP, CADPS2, CALHM1, CAMK1G, CAPN13, CARMIL2, CASP12, CAVIN1, CCDC107, CCDC152, CCDC83, CCNG2, CCNO, CCT3, CCT7, CD160, CD274, CD302, CD40, CD70, CD8A, CDC20B, CDC23, CDH23, CDKL1, CDKN1B, CEBPB, CECR2, CERS3, CFAP126, CFAP45, CGREF1, CHCHD4, CHD5, CHGB, CHRM1, CILK1, CIMIP3, CKMT2, CLCA4, CLEC1B, CLEC4D, CLEC7A, CMTM6, CNDP1, CNGA1, CNIH2, COTL1, CPED1, CPXM2, CPZ, CRACR2B, CRADD, CREB3L1, CRTC1, CRYM, CTSB, CTSD, CTSE, CTSW, CTXND2, CWC27, CYBA, CYP17A1, CYP39A1, DACT3, DCDC2, DCDC2B, DDAH2, DDX17, DDX39A, DDX49, DENND2D, DHX58, DISP2, DKK3, DLGAP3, DLL4, DLX3, DNAAF11, DNAH2, DNAJC11, DOCK3, DPY19L3, DRC11L, DRC7, DRP2, DSCAML1, DSEL, EAF2, ECM1, EEPD1, EFEMP2, EFNA4, EFTUD2, EGR4, EIF4E3, EIF5, ELF5, ELMOD2, ELOVL2, EML1, ENPP5, ENTPD1, EPHA6, EPHB3, ESPN, ETFRF1, ETV7, EVL, EXOSC9, FABP4, FAM114A1, FAM131B, FAM131C, FAM13B, FAM167A, FAM222A, FAM234A, FASTKD4, FBLIM1, FBLN5, FBXL20, FBXL22, FBXW12, FGF1, FGF22, FGFR2, FGL1, FHIP1A, FITM1, FKBP4, FKBP7, FLNC, FLRT3, FNDC11, FNDC7, FOS, FOXN3, FOXS1, FREM2, FYB1, FZD1, FZD3, FZD4, GABBR2, GALM, GALNT16, GALNT18, GAREM1, GAREM2, GATA6, GBP1, GCAT, GCLM, GCN1, GDF1, GDF3, GDPD2, GDPD5, GEMIN5, GFM1, GJA8, GLIS1, GLIS3, GLTPD2, GNAO1, GNG10, GNG3, GPC3, GPCPD1, GPR179, GPR52, GPRC5B, GREB1L, GRIN3B, GRK7, GRPEL1, GSC2, GSDMD, GSTA4, GSTCD, GSTO2, GTPBP2, GTPBP4, HARS1, HECW1, HECW2, HENMT1, HEPACAM2, HERC6, HERPUD1, HES7, HEYL, HHAT, HIC1, HK3, HLX, HOMEZ, HORMAD1, HOXA1, HPCA, HPCAL1, HRAS, HSBP1L1, HSD11B1, HSPA4, HSPA9, IDO1, IFIH1, IFIT1, IFITM5, IFT22, IFT70A, IGDCC3, IL12RB2, IL16, IL17B, IL6R, IMPDH1, INO80E, IPCEF1, IPO5, IQCC, IQCH, IRAG1, IRF8, ITGA3, ITGAD, ITM2C, IVNS1ABP, IYD, JAM3, JMJD1C, KAZN, KCNAB1, KCNC3, KCNC4, KCNH2, KCNIP1, KCTD17, KDM4B, KDM5B, KIAA0513, KIDINS220, KIF18A, KL, KLF1, KLHL15, KLHL38, KLK12, KMO, KMT5B, KY, LCK, LDLRAD1, LDLRAD2, LGI4, LIN7B, LINGO1, LMO7, LMOD2, LONRF3, LRP3, LRRC39, LRRIQ3, LTB, LURAP1, LZTS2, MAGOH, MANSC4, MAPK4, MAPK8IP3, MAST1, MBNL3, MBTD1, MCHR1, MCRIP2, MEAK7, MFAP3L, MIF4GD, MMP14, MMP21, MMP24, MRLN, MROH1, MSRB2, MT1E, MT2A, MTCP1, MTMR2, MTSS2, MX1, MXD3, MXRA8, MYBPC2, MYO1B, MYO1E, MYO3A, NARF, NAXD, NBR1, NCEH1, NEMP2, NFAT5, NGB, NIM1K, NIP7, NKX2-5, NLRC3, NLRC5, NNAT, NOB1, NOP16, NOX3, NPAS2, NPM2, NQO1, NR1I3, NR3C1, NR5A1, NR5A2, NRARP, NRL, NRSN2, NUP210L, NUP58, NUPR2, NWD1, OAS3, OASL, OGDH, OGFOD3, OLFM3, ORAI2, OSGIN1, OTUB2, P2RX1, P2RX7, PABIR3, PAPLN, PARP14, PCBP3, PCDHB16, PCDHB4, PCDHGB1, PCP2, PDCD2L, PDE11A, PDE7A, PDZD7, PECR, PERM1, PFKL, PHACTR2, PHLDB3, PHOSPHO1, PI16, PI3, PIGT, PIK3CD, PIK3CG, PINLYP, PIP5KL1, PITX1, PIWIL4, PKD2L2, PLA2G12B, PLA2R1, PLAAT4, PLCE1, PLEK2, PLEKHA5, PLEKHG1, PLIN4, PLXNB3, PLXNC1, PMP22, PNLDC1, POC1B, POFUT4, POLR3A, PON3, POU2F2, POU2F3, PPCDC, PPP1R12B, PPP1R16B, PPP2R2A, PPP2R3A, PROM2, PRR5L, PRRT3, PSMB10, PSMD7, PSTPIP1, PSTPIP2, PTAFR, PTK2B, PUS1, RAB24, RAB6B, RABGAP1L, RAD21L1, RAPGEF5, RAPSN, RARRES2, RASD1, RASSF9, RAVER2, RAX2, RBM27, RCBTB2, RDX, RELT, RERE, RERG, RETN, RFLNB, RGCC, RGSL1, RHAG, RHBDL2, RHOH, RHOU, RMND5A, RNF130, RNF183, RNF208, RNF213, RNF223, RNF225, RNF44, RUFY4, RUNDC3A, RUVBL2, RWDD2B, S100A4, SALL2, SAMD15, SAMD9L, SATB1, SATB2, SCAMP5, SCAND1, SCD5, SCEL, SCMH1, SCNN1G, SELENOM, SELENON, SELPLG, SENP3, SEPTIN9, SERINC2, SERP2, SERPIND1, SEZ6, SFXN5, SGK1, SGK2, SGSM2, SH2B2, SH3BGR, SH3BGRL, SH3BP2, SHC4, SHFL, SHISA8, SHROOM1, SIGIRR, SIK2, SIX1, SIX5, SLC11A1, SLC12A3, SLC16A11, SLC16A7, SLC16A9, SLC19A3, SLC1A4, SLC22A13, SLC25A11, SLC26A4, SLC2A6, SLC34A3, SLC39A14, SLC46A2, SLC46A3, SLC49A3, SLC4A11, SLC4A4, SLC4A9, SLC5A5, SLC6A6, SLC9C2, SMCO3, SMPDL3B, SMYD3, SNX29, SORCS2, SOSTDC1, SPATA20, SPEF2, SPEG, SPINK8, SPP2, SPRYD3, SPSB3, SRD5A2, SRD5A3, SRFBP1, SRMS, SSBP1, STAMBPL1, STAP1, STAT3, STEAP3, STIP1, STXBP6, SULF1, SULF2, SUPV3L1, SUSD2, SYNGR3, SYT8, SYTL1, TAF9B, TARS3, TASOR2, TBC1D31, TCF15, TCP11, TEAD3, TENM1, TET1, TEX13B, TFDP1, TFDP2, TFF1, TGM2, THNSL2, THUMPD1, TIGD5, TIGIT, TIMCC, TIMM17A, TIMM8A, TJP3, TLCD1, TLCD2, TMC8, TMEM190, TMEM225B, TMEM253, TMEM26, TMEM50A, TMEM61, TMEM79, TMEM92, TMOD1, TMPRSS11F, TMPRSS5, TNFRSF13B, TNFRSF6B, TOM1L1, TOX, TPD52L1, TRABD2B, TRIB2, TRPM2, TRPM3, TSPAN15, TSPAN2, TSPAN33, TSPYL5, TTF2, TTYH2, TUB, TUBB4A, TXK, UBE2QL1, UCP3, UGT1A6, URB1, UROS, VASH1, VEGFA, VMO1, WDR64, WDR74, WDR88, WNT11, XKR9, XKRX, YARS2, YIF1B, YPEL5, YWHAH, ZACN, ZBTB5, ZBTB8B, ZCCHC12, ZDHHC22, ZDHHC7, ZEB1, ZFAND3, ZFP28, ZMYND19, ZNF135, ZNF140, ZNF177, ZNF185, ZNF23, ZNF285, ZNF292, ZNF354C, ZNF385A, ZNF404, ZNF420, ZNF423, ZNF45, ZNF569, ZNF583, ZNF605, ZNF653, ZNF660, ZNF71, ZNF773, ZNF792, ZNF8, ZNF805, ZPR1

Column: 12863_2024_1284_MOESM8_ESM.xlsx-total_DEGs-Unnamed_1
Genes (780): AASDH, AATF, ABCB11, ABCC1, ABCC4, ABI3BP, ACAT2, ACHE, ACTR2, ADAMTS7, ADAMTSL3, ADAMTSL4, ADCY3, ADD3, ADGRE5, ADGRG3, AFF3, AGO2, AIDA, AIG1, AKAP12, AKAP14, AKIP1, AKNAD1, AKT3, ALAD, AMDHD1, ANAPC10, ANKRD13B, ANKRD28, ANKRD9, ANKS6, AP3S1, APEH, APOB, AQP10, ARG2, ARHGAP31, ARHGEF39, ARHGEF6, ARID3A, ARID4A, ARNT2, ARPC5L, ARSK, ASPHD2, ATF7IP, ATG9B, ATP23, ATP2A3, ATP2B4, ATP5MF, ATP6V0C, ATP8B2, ATP9A, ATRN, ATXN7L2, AUNIP, B3GLCT, BARHL2, BBC3, BBS9, BCL2L15, BCORL1, BEX4, BICDL1, BKGD, BLOC1S2, BMP1, BMP7, BPIFC, BRCA1, BRD8, BTBD10, BTBD19, BTD, BTG3, BTRC, BZW2, C11orf16, C1QL4, C1R, C2CD2, C2CD5, CA1, CACNA1I, CACNA2D3, CACNB1, CAGE1, CALCOCO2, CALML4, CAMK4, CAMTA1, CASP3, CAST, CBR1, CBX7, CBX8, CCDC150, CCDC68, CCDC88A, CCDC9B, CCNE2, CCNG1, CD101, CDC25C, CDC27, CDC42BPG, CDC42EP1, CDC7, CDCA4, CDH17, CDK4, CDK5R1, CDKN3, CDR2L, CEACAM19, CENPM, CEP170B, CEP83, CFAP53, CHCT1, CHD2, CHD7, CHEK2, CHRNA3, CHRNA9, CHST11, CHST3, CHST7, CHTF18, CIART, CIT, CKS1B, CLCN2, CLIC2, CMTM8, CNNM4, COBLL1, COG5, COL3A1, COL5A1, COL8A1, COL8A2, COMMD8, COX5A, COX7A2L, CPLX1, CPVL, CRYBB3, CRYZ, CSRNP1, CTRL, CTSA, CTSK, CTSZ, CUEDC1, CUL9, CXADR, CYB5D1, CYB5R4, CYP21A2, CYP27B1, CYP27C1, CYSTM1, DALRD3, DAPK1, DARS1, DBN1, DBR1, DDIT4, DDN, DDX41, DDX46, DENND3, DGKD, DGKI, DHCR24, DHCR7, DHRS13, DHX37, DIXDC1, DKK4, DLG3, DNAAF4, DNAH10, DNAH17, DNAH5, DNAJC27, DNM1L, DNMBP, DSG1, DYSF, DZANK1, E2F1, EBF4, EEF1E1, EFHD1, EFR3B, EHBP1, EHD3, EIF1AX, EIF3A, ELOC, EML5, ENC1, ENG, EPGN, EPS8, ERAP1, EREG, ERH, ERO1A, EVX1, EXOC5, EXOC6B, EXOC7, EXTL3, EZH2, F2, FA2H, FABP5, FAM114A2, FAM219A, FAM76B, FAM81A, FAN1, FANCC, FASN, FDFT1, FGD6, FLNB, FMO4, FN1, FOXM1, FRMD1, FRMD4A, FRS3, FSD2, FSTL4, FUCA1, FUS, FXYD3, FZD7, GADD45B, GALNT10, GALNT6, GAMT, GATA2, GATD3, GCNT1, GFOD1, GFRA1, GGCT, GIP, GJC1, GK, GLI1, GNG5, GNPNAT1, GOLIM4, GPC1, GPR153, GPR157, GPR161, GPR19, GPRIN1, GPSM2, GPX3, GRHL1, GRIA4, GRIK5, GRTP1, GSAP, GSKIP, GSPT1, GSTZ1, GTF2H4, GTPBP8, H1-4, H2AC6, H4C4, HACL2, HAPLN4, HAUS8, HCAR2, HDAC6, HEATR3, HERC5, HEXA, HEXIM2, HMCN1, HMGB1, HMGCR, HMGCS1, HNRNPM, HORMAD2, HOXB9, HOXD9, HPD, HPN, HSP90B1, HSPA1L, HSPB6, HSPH1, IDH1, IDO2, IFI35, IL18RAP, IL1B, IL37, IL4I1, ILF2, IMPA2, INHBB, INPP5K, INSIG1, INTS13, INTU, IRS1, ITGA5, JADE3, JAG1, JPH1, JUNB, JUND, KAT6B, KATNA1, KCNG3, KCNIP2, KCNJ15, KCNJ2, KCNMB3, KCTD5, KIAA1671, KIF1A, KIF20B, KIF3C, KIF7, KLF11, KLF15, KLF5, KLHL22, KLHL26, KLHL6, KSR2, L1TD1, LAMB2, LAPTM5, LBP, LCA5L, LCN2, LDLR, LGR4, LIF, LIMK1, LIMS1, LIPG, LMBR1L, LMCD1, LMO1, LRP8, LRRC8B, LSG1, LSS, MACIR, MAFF, MALT1, MAP3K13, MAP3K21, MAP3K3, MAP4, MAP4K4, MAPK13, MAPKBP1, MAT1A, MATN4, MBD3L1, MCC, MCM7, MDFIC, MED12L, MED25, MEI1, MEIS1, MEMO1, MFGE8, MICAL2, MID1, MIGA2, MINDY2, MIS18BP1, MKLN1, MKRN1, MMP19, MPP7, MPV17, MPZL2, MRC2, MRPL41, MRPS22, MRPS34, MSMO1, MSN, MST1R, MTFR1, MTM1, MTX3, MVB12A, MVB12B, MYCBPAP, MYCL, MYH7, MYH7B, MYH9, MYO19, MYO1G, MYO7A, NAB2, NCK2, NCSTN, NDUFA5, NDUFAF2, NDUFB4, NDUFC2, NEDD9, NEMP1, NETO2, NFATC2, NFIX, NHERF2, NHSL1, NID2, NIPAL2, NMI, NMNAT2, NMT2, NODAL, NOP14, NOXA1, NOXRED1, NPR3, NPRL3, NR1H2, NR1H4, NR1I2, NR2C2AP, NRAP, NSA2, NSD2, NSMCE2, NUAK2, NXPE3, NXPH2, NXPH3, OLFML3, ORC4, OSBPL3, OSMR, OTUD6B, OVOL1, P2RY2, P3H4, P4HTM, PACSIN1, PAIP2, PAK1IP1, PALS1, PAQR8, PATZ1, PAWR, PAX6, PBLD, PCDH7, PCIF1, PCK1, PCM1, PDCD10, PDCL3, PDGFRA, PDP2, PGBDF, PHETA2, PHF7, PID1, PIGS, PIK3R5, PINK1, PKMYT1, PLAGL1, PLAU, PLCH1, PLEKHA6, PLEKHG4, PLEKHH2, PLG, PLOD2, PLXNA4, PM20D2, PMM1, PNKD, POMT1, PON2, PORCN, POU3F2, PPIA, PPIL3, PPM1K, PPP1R18, PRADC1, PRDM11, PRELID1, PRKCH, PRMT3, PRNP, PRPF40A, PRPF40B, PRRG4, PRRX2, PRSS36, PRSS54, PSAT1, PSMB9, PSMC3IP, PSMD14, PTBP3, PTGER4, PTGES2, PTPRN, PTPRU, PTRH1, PYGO1, PYROXD2, QPCT, RAB27A, RAB27B, RAB39B, RAB3C, RAI14, RAP1B, RASGRF2, RASL11A, RBBP8, RCC2, RCN1, RECK, RECQL, REP15, REX1BD, REXO2, RFC2, RFC4, RGS2, RGS20, RHBDL3, RHOB, RHOD, RHOJ, RING1, RIPOR2, RIPOR3, RMI2, RNASEH2C, RNASEL, RNF17, ROBO3, ROGDI, RRAS2, RRM1, RTN2, RUSC2, RYR3, S100A5, SALL4, SAMD14, SAPCD2, SASH1, SBF2, SBK1, SCOC, SDF2L1, SDR39U1, SEC16B, SEC23A, SEC24D, SEC61B, SEC61G, SELENBP1, SEM1, SENP8, SEPTIN7, SEPTIN8, SERPINB9, SERTAD4, SFXN1, SH3KBP1, SH3TC1, SHANK1, SHE, SHOX2, SHTN1, SIGLEC1, SIK1, SLC16A10, SLC22A3, SLC23A2, SLC24A2, SLC25A34, SLC25A37, SLC26A2, SLC28A3, SLC2A8, SLC30A1, SLC30A4, SLC36A4, SLC38A2, SLC38A5, SLC39A10, SLC40A1, SLC44A2, SLC44A3, SLC4A7, SLC5A3, SLC60A1, SLC6A13, SLC9A4, SLC9A7, SLCO3A1, SLITRK4, SMARCE1, SMC1A, SMYD4, SNAPC2, SNRPE, SNRPG, SNRPN, SNX13, SOAT1, SORBS1, SOX12, SPHK2, SPINK5, SPMIP1, SRC, SRD5A1, SRSF2, SRSF7, SSPN, SSTR1, SSX2IP, ST3GAL1, ST6GALNAC4, STARD4, STIL, STK10, STK33, STK39, STMN1, SULT2B1, SURF6, SYBU, SYCP2, SYN2, SYNGR1, SYNGR4, SYNPO, SYTL5, SYVN1, TACC2, TAF4B, TAGAP, TAP2, TAPBP, TBC1D9, TCERG1, TCF7L1, TDG, TEKT3, TENM4, TFAP2A, TFAP2C, TFB1M, TFRC, TGFBI, TGIF2, THADA, THBS1, THEM4, THEM6, THRA, THYN1, TIAM1, TIMELESS, TK2, TMED2, TMEM101, TMEM132B, TMEM134, TMEM150C, TMEM18, TMEM216, TMEM255A, TMEM265, TMEM86A, TMPRSS9, TNFRSF12A, TNFRSF1B, TNFSF12, TNNC1, TP53I3, TP53INP2, TPM1, TPP1, TPRA1, TRAF4, TRAPPC3L, TRIM25, TRIM65, TRNT1, TRPA1, TSEN2, TSKU, TSPO, TSSK1B, TSSK2, TTC13, TUBG1, TUFM, TWF1, TXNRD1, TYRO3, UBA2, UBASH3B, UBXN6, UCHL5, UCMA, UGT8, ULK3, UNKL, URB2, URGCP, USP19, VARS1, VASP, VAV1, VAV3, VEPH1, VIPR1, WBP1L, WBP2, WDFY2, WDHD1, WDR1, WDR72, WDR76, WDR91, WIPF1, WNT9A, XPNPEP3, XYLB, YJEFN3, ZBED2, ZBED3, ZC3H7B, ZDHHC23, ZEB2, ZFP69B, ZNF274, ZNF280B, ZNF445, ZNF484, ZNF524, ZNF615, ZNF618, ZNF646, ZNF70, ZNRF2, ZRANB1, ZSWIM9, ZYX

Column: 12863_2024_1284_MOESM8_ESM.xlsx-upregulated-Table_ST3_Shared_DEGs_of_subset_A_and_B_upregulated
Genes (480): A4GALT, ABHD16B, ACACB, ACAP3, ACMSD, ACOXL, ACRBP, ACTR3B, ADAMTS12, ADAMTS4, ADAMTS5, ADCY5, AFAP1L2, AGT, AJM1, ALDH1A3, ALDOC, ALOXE3, AMBRA1, ANK1, ANKRD34A, ANKZF1, APOM, ARB2A, ARHGAP4, ARHGAP42, ARHGAP45, ARID4B, ARL3, ARRDC3, ARRDC4, ASCL2, ASDURF, ASL, ATP13A2, ATP6V1A, AVIL, AXIN2, BBS12, BCL2L14, BRSK1, BTG1, C1QL3, C4BPA, CACHD1, CACNA1A, CACNA1G, CACNA1H, CACNB3, CADPS2, CAMK1G, CAPN13, CCDC107, CCDC152, CCDC83, CCNG2, CCNO, CD160, CD302, CDH23, CDKL1, CDKN1B, CEBPB, CECR2, CFAP126, CFAP45, CHD5, CHRM1, CILK1, CIMIP3, CKMT2, CLCA4, CLEC1B, CLEC4D, CLEC7A, CMTM6, CNDP1, CNIH2, CPED1, CPXM2, CPZ, CRACR2B, CREB3L1, CRTC1, CRYM, CTSB, CTSD, CTSW, CYBA, CYP17A1, CYP39A1, DACT3, DCDC2, DCDC2B, DDAH2, DDX17, DDX39A, DENND2D, DKK3, DLGAP3, DLL4, DLX3, DNAAF11, DNAH2, DOCK3, DPY19L3, DRC7, DRP2, ECM1, EEPD1, EFEMP2, EFNA4, EGR4, ELF5, ELMOD2, ELOVL2, EML1, ENPP5, ENTPD1, EPHA6, EPHB3, ESPN, ETFRF1, EVL, FAM114A1, FAM131B, FAM131C, FAM13B, FAM167A, FAM222A, FAM234A, FBLIM1, FBLN5, FBXL20, FBXL22, FBXW12, FGF1, FGF22, FGFR2, FGL1, FITM1, FKBP7, FLRT3, FNDC11, FOS, FOXN3, FREM2, FZD1, FZD3, FZD4, GABBR2, GALM, GALNT12, GALNT16, GALNT18, GAREM1, GAREM2, GDF1, GDF3, GDPD5, GJA8, GLIS3, GLTPD2, GNAO1, GNG10, GPC3, GPR179, GREB1L, GRK7, GSTA4, GSTO2, GTPBP2, HECW2, HEPACAM2, HERPUD1, HES7, HEYL, HHAT, HIC1, HK3, HOMEZ, HORMAD1, HOXA1, HPCA, HPCAL1, HSBP1L1, HSD11B1, IFITM5, IFT22, IFT70A, IGDCC3, IL17B, IPCEF1, IQCC, IQCH, IRAG1, ITGAD, ITM2C, IVNS1ABP, IYD, JAM3, JMJD1C, KAZN, KCNAB1, KCNC3, KCNC4, KCNH2, KCNIP1, KCTD17, KDM4B, KDM5B, KIAA0513, KIDINS220, KLF1, KLHL15, KLK12, KMO, KMT5B, KY, LGI4, LIN7B, LMOD2, LRAT, LRP3, LRRC39, LRRIQ3, LTB, LURAP1, LZTS2, MANSC4, MAPK4, MAPK8IP3, MAST1, MBTD1, MCHR1, MEAK7, MFAP3L, MIF4GD, MMP14, MMP21, MMP24, MMP9, MRLN, MROH1, MSRB2, MTCP1, MTSS2, MXD3, MXRA8, MYBPC2, MYO1B, MYO1E, NARF, NAXD, NCEH1, NEMP2, NFAT5, NGB, NIM1K, NKX2-5, NLRC3, NNAT, NOX3, NPAS2, NPM2, NR3C1, NR5A1, NR5A2, NRL, NRSN2, NUPR2, OGFOD3, ORAI2, OSGIN1, OTUB2, PABIR3, PAPLN, PCBP3, PCDHB16, PCDHB4, PCDHGB1, PCP2, PDE11A, PDE7A, PDZD7, PECR, PFKL, PHACTR2, PHLDB3, PHOSPHO1, PI16, PI3, PIGT, PIK3CG, PITX1, PKD2L2, PLA2G12B, PLCE1, PLEKHA5, PLEKHG1, PLIN4, PLXNB3, POC1B, POFUT4, PON3, POU2F3, PPCDC, PPP1R12B, PPP1R16B, PPP2R2A, PPP2R3A, PROM2, PRR5L, PRRT3, PSTPIP2, PTK2B, RAB24, RAB6B, RABGAP1L, RAD21L1, RAPSN, RARRES2, RASD1, RASSF2, RASSF9, RAVER2, RAX2, RCBTB2, RELT, RERE, RERG, RETN, RGCC, RGSL1, RHAG, RHOH, RHOU, RMND5A, RNF130, RNF183, RNF208, RNF223, RNF44, RUFY4, RWDD2B, SALL2, SAMD15, SATB2, SCAMP5, SCAND1, SCD5, SCMH1, SCNN1G, SELENON, SERINC2, SERPIND1, SFXN5, SGK1, SGK2, SGSM2, SH2B2, SH3BGR, SH3BGRL, SH3BP2, SHC4, SHISA8, SHROOM1, SIGIRR, SIK2, SIX5, SLC12A3, SLC16A11, SLC16A7, SLC16A9, SLC19A3, SLC1A4, SLC22A13, SLC26A4, SLC34A3, SLC46A2, SLC46A3, SLC49A3, SLC4A11, SLC4A4, SLC6A6, SLC9C2, SMCO3, SMPDL3B, SMYD3, SNX29, SORCS2, SOSTDC1, SPEF2, SPEG, SPINK8, SPSB3, SRD5A2, SRD5A3, SRMS, STAP1, STAT3, STEAP3, STXBP6, SULF2, SYNGR3, SYT8, TAF9B, TARS3, TCP11, TEAD3, TET1, TEX13B, TFDP2, THNSL2, TIGD5, TIGIT, TJP3, TLCD2, TMEM190, TMEM225B, TMEM253, TMEM26, TMEM50A, TMEM79, TMPRSS5, TNFRSF13B, TNFRSF6B, TOM1L1, TOX, TPD52L1, TRIB2, TRPM2, TRPM3, TSPAN15, TSPAN33, TSPYL5, TUB, TUBB4A, UCP3, UROS, VASH1, VEGFA, VMO1, WDR64, WDR88, WNT11, WNT5A, XKR9, XKRX, YIF1B, YPEL5, ZACN, ZBTB5, ZBTB8B, ZCCHC12, ZDHHC22, ZFAND3, ZFP28, ZNF135, ZNF140, ZNF177, ZNF185, ZNF23, ZNF285, ZNF292, ZNF354C, ZNF385A, ZNF404, ZNF420, ZNF45, ZNF569, ZNF583, ZNF605, ZNF653, ZNF660, ZNF71, ZNF773, ZNF792, ZNF8, ZNF805

Column: 12863_2024_1284_MOESM8_ESM.xlsx-upregulated-Unnamed_1
Genes (313): ABCB11, ABCC1, ABI3BP, ACSL5, ADD3, AIG1, AKAP14, ALAD, APEH, AQP10, ARG2, ARHGEF6, ARID4A, ARSK, ASPHD2, ATF7IP, ATP23, ATP2A3, ATP5MF, ATP8B2, ATP9A, ATRN, ATXN7L2, B3GLCT, BASP1, BBS9, BCL2L15, BCORL1, BEX4, BKGD, BPIFC, BRD8, BTBD19, BTD, BTRC, C1QL4, C1R, C2CD5, CA1, CACNB1, CALCOCO2, CALML4, CAMK4, CBX7, CBX8, CCDC68, CCDC9B, CDC42BPG, CFAP53, CHD2, CIART, CLCN2, CLIC2, CNNM4, COBLL1, COL8A2, CPVL, CRYBB3, CRYZ, CTSA, CTSZ, CUL9, CYB5D1, CYP27B1, CYSTM1, DALRD3, DDX41, DHRS13, DIXDC1, DKK4, DLG3, DNAH17, DNAH5, DNAJC27, DNMBP, DSG1, DYSF, DZANK1, EBF4, EHBP1, EML5, ENG, EPGN, EPS8, ERAP1, EVX1, EXOC7, EXTL3, F2, FAM219A, FAM76B, FAM81A, FAN1, FMO4, FRMD1, FRS3, FSD2, FUCA1, FXYD3, FZD7, GAMT, GATA2, GATD3, GFRA1, GOLIM4, GRHL3, GRIA4, GRTP1, GSAP, GSTZ1, GTF2H4, HACL2, HAPLN4, HCAR2, HDAC6, HERC5, HEXA, HEXIM2, HOXD9, HPD, HPN, HSPA1L, HSPH1, IDO2, IFI35, IL4I1, IMPA2, INPP5K, INTU, KAT6B, KCNG3, KCNIP2, KCNJ2, KCNMB3, KIAA1671, KIF1A, KIF7, KLF11, KLF15, KLF5, KLHL22, L1TD1, LAMB2, LAPTM5, LBP, LCA5L, LCN2, LGR4, LMBR1L, MACIR, MAP3K13, MAP3K21, MAP3K3, MAPKBP1, MAT1A, MBD3L1, MED25, MEI1, MEIS1, MIGA2, MINDY2, MKRN1, MPZL2, MST1R, MTM1, MTX3, MVB12A, MYCBPAP, MYH7, MYH7B, NAB2, NCSTN, NFIX, NHERF2, NMI, NMNAT2, NOXA1, NOXRED1, NPRL3, NR1H2, NR1H4, NR1I2, NRAP, NXPH2, OVOL1, P4HTM, PAIP2, PALS1, PAQR8, PATZ1, PBLD, PCDH7, PCIF1, PCK1, PCM1, PHF7, PIGS, PIK3R5, PINK1, PLAU, PLCH1, PLEKHA6, PLEKHG4, PLEKHH2, PLXNA4, PM20D2, PMM1, PNKD, POMT1, PORCN, POU3F2, PPM1K, PRDM11, PRPF40B, PRSS36, PRSS54, PSMB9, PTGES2, PYROXD2, RAB27B, RAB39B, RAB3C, RASL11A, RECK, RING1, RIPOR3, RNASEL, ROGDI, SALL4, SBF2, SDR39U1, SEC16B, SELENBP1, SENP8, SERPINB9, SH3TC1, SHANK1, SIGLEC1, SLC16A10, SLC25A34, SLC25A37, SLC28A3, SLC2A8, SLC30A1, SLC44A2, SLC44A3, SLC60A1, SLC6A13, SLC9A4, SLITRK4, SMYD4, SNX13, SORBS1, SRC, SRD5A1, SSTR1, STK33, SULT2B1, SYBU, SYCP2, SYVN1, TAP2, TAPBP, TEKT3, THADA, THRA, TK2, TMEM101, TMEM134, TMEM18, TMEM216, TMEM265, TNFRSF1B, TNFSF12, TNNC1, TP53I3, TPP1, TPRA1, TRAF4, TRAPPC3L, TRIM65, TUBG1, TYRO3, UBXN6, UGT8, ULK3, UNKL, URGCP, USP19, VAV1, VIPR1, WBP1L, WBP2, WDFY2, WDR72, WDR91, WNT9A, XPNPEP3, XYLB, ZBED3, ZC3H7B, ZFP69B, ZNF274, ZNF280B, ZNF445, ZNF484, ZNF524, ZNF615, ZNF618, ZNF646, ZNF70, ZRANB1, ZSWIM9
